Paper: PMC12586749
Source: Rummagene, which extracts columns of genes from supplementary tables. Genes are given as human symbols even where the study used another organism, and not in the table's order.

Column: 12672_2025_3884_MOESM1_ESM.docx-0-ID
Genes (48): ABCB6, ANKRD9, AOC1, APP, AQP1, AQP2, ARF1, ATOX1, ATP7A, ATP7B, BACE1, BECN1, CCDC22, CDKN2A, COX19, CYP1A1, DAXX, DBT, DLAT, DLD, DLST, FDX1, GLS, HSF1, LIAS, LIPT1, MAP1LC3A, MT1E, MT1F, MT1G, MT1H, MT1HL1, MT1M, MT1X, MT2A, MT3, MT4, MTF1, NFE2L2, PDHA1, PDHB, PRND, PRNP, SCO1, SCO2, SLC31A1, SLC31A2, SNCA

Column: 12672_2025_3884_MOESM1_ESM.docx-1-ID
Genes (528): ABAT, ABCA8, ABI3BP, ACKR1, ACTA2, ACTG2, ADAM33, ADAMTS1, ADAMTS15, ADGRL4, ADH1B, ADH1C, ADIPOQ, ADM5, ADRA2A, AFF3, AGR2, AGR3, AK5, AKAP12, ALDH1A1, ALOX15B, ALPL, ANGPTL1, ANGPTL4, ANKRD29, ANKRD30A, ANLN, ANXA1, ANXA3, ANXA9, AOC3, APOD, APOLD1, AQP1, AREG, ASF1B, ASPN, ATAD2, ATF3, ATP7B, AURKA, AURKB, BBOX1, BIRC5, BMPR1B, BMX, BOC, BPIFB1, BTG2, BTNL9, BUB1, C11orf96, C16orf89, C1R, C1S, C3, C7, CA12, CA9, CACNG4, CALML3, CALML5, CAPN6, CAPN8, CASP14, CASQ2, CAV1, CAVIN1, CAVIN2, CCDC3, CCDC69, CCDC8, CCDC80, CCL19, CCL21, CCL28, CCN1, CCN2, CCNA2, CCNB2, CD1C, CD36, CD52, CD93, CDC20, CDC42EP5, CDC45, CDC6, CDCA3, CDCA5, CDCA8, CDH3, CDH5, CDK1, CDKN1C, CDO1, CDT1, CEBPD, CENPA, CENPF, CENPM, CENPW, CEP55, CFD, CFI, CH25H, CHAD, CHI3L1, CHRDL1, CIDEA, CIDEC, CILP, CITED1, CITED4, CKS2, CLDN11, CLDN5, CLDN8, CLEC10A, CLEC14A, CLIC6, CLSTN2, CMA1, CNN1, COL11A1, COL14A1, COL16A1, COL17A1, CORO2B, COX7A1, CPA3, CPXM1, CRABP1, CRISPLD1, CRYAB, CT83, CTSG, CX3CL1, CXCL10, CXCL12, CXCL14, CXCL2, CYBRD1, CYGB, CYP4F22, CYP4X1, CYP4Z1, CYTL1, CYYR1, DACH1, DCN, DEFB1, DEGS2, DEPDC1, DEPP1, DIRAS3, DLGAP5, DNAJC12, DNALI1, DPT, DSC3, DSG3, DUSP1, DUSP4, E2F1, ECRG4, ECSCR, EDN1, EDN3, EDNRB, EFEMP1, EGFL7, EGR1, EGR2, EGR3, ELN, ELOVL2, EMCN, EMILIN1, EN1, ENPP2, ESR1, EVL, EXO1, F2RL2, F3, FABP4, FADS2, FAM107A, FAM110D, FAM111B, FBLN1, FBLN2, FBLN5, FBP1, FCER1A, FDCSP, FGF2, FHL1, FMO2, FMOD, FNDC4, FOLR1, FOS, FOSB, FOXA1, FOXM1, FRZB, FSIP1, FXYD1, G0S2, GABRP, GAS6, GATA3, GDF10, GEM, GFRA1, GGT5, GIMAP7, GNG11, GPC3, GPD1, GPIHBP1, GPX3, GREB1, GSN, GSTP1, GYPC, HBB, HJURP, HLF, HMGB3, HMGCS2, HOXA5, HRCT1, HSPA12B, HSPB2, HSPB6, HTRA1, ID1, ID4, IGFBP4, IGFBP6, IL17B, IL33, IL6, IL6ST, INMT, IRS1, IRX1, ISG15, ISM1, ITGA7, ITIH5, ITM2A, JAM2, JCHAIN, JUN, JUNB, KANK3, KCNJ3, KCNK15, KIF12, KIF20A, KIF2C, KIF4A, KIFC1, KIT, KLF2, KLF4, KLK5, KLK7, KRT14, KRT15, KRT16, KRT5, KRT6B, KRT81, LAMA2, LAMB3, LAMP5, LEP, LGALS2, LHFPL6, LIPE, LMOD1, LPL, LRG1, LRRC17, LRRC32, LRRN4CL, LTBP2, LTF, LYVE1, MAMDC2, MAOA, MAOB, MAP1LC3C, MAPT, MCM10, MELK, MEOX1, MEOX2, MFAP4, MGP, MIA, MKI67, MLPH, MME, MMP1, MMP7, MMRN1, MMRN2, MRGPRF, MSLN, MT1E, MT1F, MT1G, MT1M, MT1X, MT2A, MUC1, MUCL1, MYBL2, MYH11, MYL9, NAT1, NCAPG, NCAPH, NDC80, NDN, NDRG2, NEK10, NEK2, NGFR, NNMT, NOSTRIN, NPR1, NPY1R, NR2F1, NR4A1, NRN1, NTN4, NTRK2, NUF2, NUSAP1, OGN, OLFM4, OPRPN, OSR1, OXTR, PAMR1, PBK, PCK1, PCOLCE2, PDE2A, PDGFD, PDK4, PDLIM4, PDZK1, PDZK1IP1, PECAM1, PGM5, PGR, PHGDH, PHYHD1, PHYHIP, PI16, PIGR, PIMREG, PIP, PLA2G2A, PLAC9, PLAT, PLEKHA4, PLIN1, PLIN4, PLK1, PLPP1, PLSCR4, PODN, PPARG, PPP1R14A, PPP1R14C, PPP1R1A, PPP1R1B, PRAME, PRC1, PRELP, PROM1, PROS1, PRR15, PSAT1, PTGDS, PTN, PTPRT, PTTG1, PTX3, RAD54L, RAI2, RAMP3, RARRES1, RASD1, RASIP1, RBP4, RBP7, REEP6, RERGL, RGS2, RGS5, RHOJ, RRM2, S100A1, S100B, S1PR1, SACK1D, SAMD5, SCARA5, SCGB1D2, SCGB2A2, SCGB3A1, SCN4B, SCUBE2, SEC14L2, SELENOP, SELP, SEMA3C, SEMA3G, SERPINA5, SERPINB5, SERPING1, SFRP1, SFRP2, SFRP4, SHROOM1, SKA1, SLC16A6, SLC19A3, SLC1A1, SLC27A6, SLC39A6, SLC40A1, SLC44A4, SLC7A2, SLC7A5, SLPI, SOCS2, SOD3, SORBS1, SOSTDC1, SOWAHA, SOX17, SPARCL1, SPDEF, SPON1, SPRY1, SPRY2, SRARP, SRPX, STAC2, STC2, STEAP4, SUSD3, SVEP1, SYNM, SYNPO2, SYT13, TAC1, TAGLN, TAMALIN, TAT, TBC1D9, TCEAL7, TCN1, TF, TFAP2B, TFF1, TFF3, TGFBR2, TGFBR3, THBS4, THSD4, TIMP4, TINAGL1, TK1, TMC5, TMEM100, TMEM119, TMEM132C, TMEM88, TMPRSS3, TNN, TNS1, TNS4, TOP2A, TP63, TPM2, TPSAB1, TPSB2, TPX2, TRABD2B, TRARG1, TRIM29, TRIP13, TROAP, TSHZ2, TSLP, TSPAN1, TSPAN7, TTC36, TTK, TXNIP, UBE2C, UBE2T, VGLL1, VSIG2, VSIR, VTCN1, VWF, WIF1, WNK4, XBP1, ZBTB16, ZCCHC24, ZFP36, ZG16B, ZNF703
